Paper: PMC6072167
Source: Rummagene, which extracts columns of genes from supplementary tables. Genes are given as human symbols even where the study used another organism, and not in the table's order.

Column: mmr-18-02-2097.nxml--Gene
Caption: cDNA was amplified by PCR using specific primers, with GAPDH as an internal control (**Table I**)  Primer sequences used for reverse transcription-polymerase chain reactionRUNX2SPP1LPLPPARCOL2A1SOX9AFPALBInsulinNestinCD73CD90CD105CD166CD31GAPDH
Genes (13): AFP, ALB, ALCAM, COL2A1, GAPDH, LPL, NT5E, PECAM1, PPARA, RUNX2, SOX9, SPP1, THY1
